Gene lists read by software from the paper's tables and supplementary files (Rummagene). Names were converted to human gene symbols, whatever the organism studied; row order is not kept.

Genes (43): CASS4 CD2AP MS4A2 PILRA ABCA7 PLCG2 TSPAN14 SPRED2 TMEM163 PTK2B IQCK APOE NYAP1 VKORC1 EPHA1 NCK2 CD33 OARD1 WWOX INPP5D NDUFAF6 NME8 APH1B SPI1 CR1 TSPOAP1 TREM2 FERMT2 SORL1 PICALM BIN1 SPPL2A ADAMTS1 ACE CCDC6 ADAMTS4 CLU ADAMTS20 SLC24A4 ADAM10 MEF2C ECHDC3 FST
Column: 12974_2023_2750_MOESM1_ESM.docx-0-Closest_geneb
Caption: in the human genome, target genes, and physiological functions were summarized in Additional file **1**  Additional file 1: Table S1. Summary of the identified loci reaching genome-wide significance. Table S2. Epitope of target proteins encoded by candidate genes. Table S3. Analysis of the inter-assay deviation between plates

Genes (28): IQCK ADAMTS1 SORL1 PICALM NCK2 INPP5D TSPAN14 APH1B CD2AP SPRED2 APOE SLC24A4 CCDC6 ADAM10 TREM2 WWOX BIN1 CLU PTK2B TMEM163 OARD1 MEF2C CASS4 FERMT2 ADAMTS4 NDUFAF6 SPPL2A VKORC1
Column: 12974_2023_2750_MOESM1_ESM.docx-1-Gene_Abbreviations; 12974_2023_2750_MOESM1_ESM.docx-2-Target_proteins

Genes (17): ADAM10 TMEM163 PTK2B OARD1 SLC24A4 FERMT2 VKORC1 NDUFAF6 WWOX SPRED2 CLU ADAMTS1 SORL1 SPPL2A TREM2 ADAMTS4 TSPAN14
Column: 12974_2023_Article_2750.nxml--NAbs
Caption: diagnostic utility of the plasma NAbs above using ROC analyses, as shown in Table **3**  Assessment of diagnostic utility of NAbs of “total” panels by ROC analysisCutoffADAM10ADAMTS1CLUFERMT2NDUFAF6OARD1PTK2BSLC24A4SORL1SPPL2ATREM2WWOXADAMTS4SPRED2TMEM163TSPAN14VKORC1

Paper: PMC10018846
